Paper: PMC2992848
Source: Rummagene, which extracts columns of genes from supplementary tables. Genes are given as human symbols even where the study used another organism, and not in the table's order.

Column: 10519_2010_Article_9350.nxml--Associated_genes
Caption: Genome-wide signal plots. Negative log base **1**  Individual genotyping results for 28 SNPs that replicated across both samplesRXRA, WDR5CARSCTNNA3PALM2-AKAP2TMCC3MAP3K7STK10NR2F1, ARRDC3FERMT1, BMP2hsa-mir-125b-1FHITIDH3AARRDC3, NR2F1ZNF281, KIF14RGS17PDZRN3BOCU7 small nuclear RNACDNA FLJ16183TRPC6LOC284757, hsa-mir-646FOXO3IRX1Y RNAGYPCZFP64INO80ISL1, PELO
Genes (11): FHIT, BOC, ZFP64, PDZRN3, RGS17, GYPC, IRX1, INO80, TRPC6, IDH3A, FOXO3
